Paper: PMC12522460
Source: Rummagene, which extracts columns of genes from supplementary tables. Genes are given as human symbols even where the study used another organism, and not in the table's order.

Column: 13073_2025_1547_MOESM6_ESM.xlsx-TableS5-Unnamed_8
Genes (13): ELK1, IRF1, IRF6, LYZ, MARCHF8, MXRA7, RERE, RHBDD1, SGSH, SHTN1, SIN3A, TIMM44, YEATS4

Column: 13073_2025_1547_MOESM6_ESM.xlsx-TableS5-Unnamed_9
Genes (6): IRF6, LYZ, MAN2C1, RERE, SHTN1, TIMM44

Column: 13073_2025_1547_MOESM6_ESM.xlsx-TableS5-Unnamed_10
Genes (5): COL4A4, LAPTM4A, MAN2C1, SGSH, WASHC2C
